Gene lists read by software from the paper's tables and supplementary files (Rummagene). Names were converted to human gene symbols, whatever the organism studied; row order is not kept.

Genes (1741): ZNF219, FHL3, ITGA10, ITIH2, MTFMT, SLC6A3, GABRB3, AQP1, ANKRD35, KCTD5, TEX9, HGF, DERA, RUMY1, VWA8, OTOG, MLH3, FAU, NTN1, ZNF184, ARHGAP42, ARID1B, YIPF6, LRCH2, CNNM2, SOS1, DPYD, MTHFSD, AIG1, XTBD1, ANKRD50, PTRH1, IGFALS, PTPN14, MTBP, ARHGAP31, RPL18A, DTWD1, SLC24A4, ISCA2, DDX17, PRKCH, IL13RA2, C8A, TIMM21, ABHD10, NAP1L3, FHOD3, SPRED1, SLC39A3, CCDC116, OR52B2, RABGAP1L, TLE3, FAM170A, TM9SF4, GK2, EME2, PDE7A, NEUROD4, EXOC3L2, CHCHD4, RAD23B, SLC25A39, NAALADL2, MRPL13, MRPS34, CLEC2B, BIRC3, ZNRF2, TYRP1, LRRC10, S100A2, SRPX, CACNA1D, LRP2, PTDSS1, PUS7, ZNF202, SIGLEC8, TSGA13, SLC35G2, ANKEF1, P2RX7, CNBD1, CNBD2, GNPTAB, ANKLE2, SNX29, NME8, PIGK, ST6GALNAC3, MAP3K5, BRINP2, SSU72, CELF6, ZMYND11, FANCA, ANKS1B, ISG20, POU2F1, SGTA, ADAM22, NOX4, PIBF1, ZNF607, XRRA1, XRCC4, NUAK2, SLC46A3, SLC45A4, SH3GL2, STPG4, TTN, SYTL4, ACAD10, AGPAT4, HEXA, CEP55, DENND2A, ZC3H15, CWC15, SYNDIG1L, ARAP2, CORIN, TSPAN4, TFAP2A, CPQ, GNPTG, TDRD10, TTC13, RASGRF1, TNFRSF19, JAG1, PARVB, COL14A1, GRIA2, FGD6, OR2D2, ENTREP3, ITM2B, OR10A5, POGLUT2, TNRC6A, NHLRC2, OR10A4, SHISAL2A, RPL10L, TMEM65, GARRE1, SYNGR3, MAP3K15, IQCJ-SCHIP1, PDGFD, ZDBF2, ARHGAP20, TNNI3, PIK3C3, HNRNPDL, DTHD1, TGFB3, SLC25A33, ACTN4, OR4D9, C5orf15, MYO16, GPLD1, ARHGEF4, L3HYPDH, FER1L6, NUBPL, TIA1, GIMAP7, HDC, CHD7, DMRT3, ZDHHC24, NALF1, HMGCLL1, NT5DC1, DNTTIP1, SYMPK, EPRS1, FDX1, EPSTI1, TSR3, ATG5, KDM4D, LAIR1, FGF2, MAN2A1, MAP7, IL12RB1, SLC4A8, PDE4B, MAGEB3, TNNI3K, MBTPS1, IMMP2L, CATSPERB, OTULIN, CUL2, CPZ, ARB2A, HRH2, MEIOB, C4BPA, CFAP157, APBB3, BARHL2, FBRSL1, PDIA4, PMEPA1, CUL5, ESR2, TENM4, MCU, TICRR, CCT2, CLCA1, EEIG1, LONRF2, POC1B, ZNF140, MED21, APOD, NAV2, ASB6, ERCC8, UBQLN1, DIP2C, SCN3B, DOCK2, TCF25, NCOA5, CA2, EXOSC7, SRI, KLHL21, ALMS1, TMEM244, INHBB, SS18L1, AK3, TEAD3, KIAA1549L, SENP7, CWC27, ACOX2, CAMKMT, PPP1R9A, RNF213, TRPV2, COL11A1, CDKAL1, MAX, C1QL2, PSD3, FAM53B, IFT43, CREG1, PRDM4, RNASE10, INSL3, TMEM100, KCNC2, TSG101, OCRL, ZFAND3, ITGA2, MAEL, ZNF777, LHFPL6, SYT15, TYW1, DYNC1LI2, TTC22, CRHR2, CTRB1, ZDHHC6, KRT80, TESC, NOTCH1, ZFP36, AGBL3, ZDHHC3, TRIM34, KLHL27, SPATA13, PCDHGA5, RIMBP2, MRPL15, RDH8, PRDX6, RGS20, KTN1, ARRDC3, POMP, DDX10, NUDT3, GATA3, ZNF891, RNF113A, CHM, NDUFV2, SLC44A5, QTRT2, WNT7A, CUX2, CORO1C, ZNF423, PIP5KL1, BAZ1A, CATSPER3, RARA, TPK1, VIP, FGD5, ALCAM, NGRN, SMYD4, KIF6, UBE2Q1, IST1, BCAM, DUOX2, HTR1A, PYROXD1, ANKH, CBLC, COL5A3, FSTL4, PLPP3, ROCK1, OR1D2, OR4A47, ABCA3, EXT2, PLA2G10, PID1, ZNF875, PDIA3, SULF2, RBFOX2, NR2C1, CHGA, OR10G7, ZNF212, DNAJC5B, PCBP4, ARMC10, HARS2, OR5M9, CDC27, MEF2C, NPHS1, OSBPL3, MNS1, AP2A2, ACSF3, OR4K3, HAUS8, LY86, STEAP4, ABCD4, QTGAL, LALBA, DNAH3, SUPT3H, CDH11, PLCE1, CWF19L2, GDPD4, CATSPERE, TTC4, AGL, MOV10, DOCK6, PAWR, PRPF19, CACNA2D3, SNRK, SESN3, OR10R2, DLAT, RPL27A, LRRC63, BANK1, RBM38, BEX3, CA3, FBXO30, CDHR3, IL4, RECQL, CABLES1, ZNF746, RPA1, TMEM225, ABCA6, SETD6, RB1CC1, DDX18, MTURN, PHETA1, NRP2, VPS35, PSMA3, COL4A6, EFL1, MSH3, LMBR1, TMEM202, OIT3, SIGLEC6, GPR39, F13A1, RXFP2, TTC7A, OR4D6, COL5A2, AKAP6, ATP2C2, KCNT2, PGP, CIRBP, MRS2, ARPIN, GOLGA3, AGK, GSX2, PTPRT, CLEC2A, LILRB3, TP53RK, MEDAG, ARRDC2, SCAPER, HIGD1B, PDE6C, HEPHL1, FRMPD3, MRPL17, AGBL4, BBX, EIF4ENIF1, ODAD1, MAPKAP1, MKLN1, BRIX1, NECTIN1, SLC30A8, ART1, NTHL1, COPZ1, SLC30A10, ZNF197, SOX5, PPP2R5E, RBAK, OTUD7B, PWP1, FAM107A, CD244, ARHGEF28, TAFA4, SCAMP3, HNRNPA3, DRG1, BAG4, SPSB3, CRAMP1, ZNF268, ZNF287, PLEKHH2, DLC1, DGKB, NSF, TPP2, TFCP2L1, GCNT1, DNAJC15, LMBRD1, LSM14A, ZNF555, CR1, RAB3GAP2, SYT9, MED23, SLC2A10, SERPINA10, TBL3, TJP2, SEC62, ZNF574, STIP1, GLDN, ZC3H7A, ESPN, ZNF521, NUP133, LMF1, SLIT2, ZNF835, URAD, ARRB1, LIMK2, PRKAR1A, OXSM, KIF7, SLC44A3, SF3B3, CLIP3, FNTB, MMAB, LIMA1, LUZP2, NPC2, NELL2, NDUFC2, LRRC75A, PUM3, LY9, NOXO1, ARHGEF40, SETDB2, RUNX1, MED12L, KLC3, LEO1, ISCU, GOLGA7, SLC8A1, SUCLG1, TBL1XR1, ITPRID1, PJVK, MYO7A, SLC12A1, CDC42BPB, RNF180, TOMT, YDJC, C11orf16, FGFR1OP2, BCAS3, TBC1D8B, POLR2I, DIMT1, MRPL47, DCUN1D4, ADRB3, TRIM24, PROX1, PEX5L, TRAK2, PRRC2C, FSIP2, PDE11A, S100A5, AGMO, DGAT2, TSHZ2, TFB2M, LRIT3, DPY19L4, RPS2, CATSPER2, UTRN, CCSER1, BCAP29, ITK, PCYOX1, EPHA6, RPL6, LMO1, HS3ST6, SCAND1, OLFM4, NELL1, KCNQ3, NLGN1, ZNF786, TYR, COL24A1, RIN3, MCF2L, CYB561, SVIL, EHHADH, TRIM55, GP2, SLC22A14, OVGP1, DNAH5, IK, CYBC1, PRKCE, CENPC, SEC24A, SLC35A4, CRTC1, MTMR4, PIGU, MAEA, DEPDC5, ZNF134, IL36RN, HEXD, RAB3C, OR1L6, GUCY1B1, HMGN4, METTL16, HTATIP2, AUTS2, ZNF558, CLEC12A, CD14, COG4, IQCK, TRIO, MIPEP, KCNIP4, GOT1L1, NKX1-2, PARD3, ZFP30, RD3, TASP1, PHB2, MFSD1, MTG2, HPN, RIMBP3, MGST3, RCOR1, ACTN3, HMCN2, WDR87, EEPD1, PLCZ1, URB2, EGLN2, UBE2C, TSNAX, CNTN4, ATOSB, PTH2R, USP13, FZD1, CHST10, FH, DDAH1, SPTLC3, RAD54L2, FAM114A1, KCNN1, ACCS, ETV6, PGK1, SYT6, MOV10L1, CHN2, PPARA, KANK2, NDUFA5, LDHB, MTCL2, KHDRBS2, HFM1, IMPG2, TAFA3, DNAJC13, CERT1, ZFP82, TMEM97, ZNF705A, PDGFC, THNSL1, PAF1, NFAM1, ZBP1, POGK, GALNT5, NRAP, BARX2, WSCD2, PAK1, TERB1, KIAA1217, POLDIP2, MTCH2, NAIP, FICD, GARS1, TMX1, ENKUR, SLIT1, FRS2, SELENOS, GDPD5, NKAIN3, AAGAB, SHLD2, ARMC3, TAS1R1, FAM209A, GOLT1B, FAM177A1, SPRED2, LRP1B, MYADM, RPS4X, PCSK5, AGXT2, KLF14, GPX7, DENND5B, TCF7L2, TTLL8, CDPF1, STAM2, PLXNA2, AADAC, KLK1, PDZRN4, ALG8, PANX1, TMCO6, RAD51B, GAS7, EPB41L5, SLC5A4, CTXN1, CAMK1D, WDR83OS, WFDC1, ITGA8, COL26A1, FCHSD2, ECM2, SLC27A2, VIT, HHIPL2, MGAT5, GINS4, SUGT1, HAUS5, ACTL6A, C16orf95, SART1, HNF4A, DCC, CEACAM1, AMPH, PLEKHG7, GPD2, VSX1, ADGRB2, ACSS2, CALHM2, SPACA5, CHN1, GNPDA2, RTRAF, MED29, PARP3, SYNE4, KLRF2, ITCH, SUSD4, PCDHGB1, CD47, APLP1, HHAT, METAP1, COMMD10, MRPS23, TNFAIP1, VTN, S100A14, TBCK, TOP2A, GID8, PRKG1, PDE1C, PITX1, SNRPB2, SPMIP3, MARCO, ECI1, NUBP2, MATN2, PPP2R3A, TRMU, CEP97, OCSTAMP, TMEM248, KCNU1, ZNF568, MAOB, SPIN1, DYNC2I1, RRH, ZNF398, KBTBD2, NR5A2, HSDL1, CTBP2, ELK4, MRE11, RPL10, BCAR1, ZNF234, KCNJ6, ATRN, DNAJC11, FSCN3, GPAM, RAI14, KBTBD6, SCD5, ZNF182, CDH6, MYZAP, NLRP5, ARHGEF5, ZNF790, GRTP1, MAPK1, SLC6A15, SERPINB12, SND1, ZNF354B, SYNE2, MEFV, RPL3L, SRP54, DNASE1L3, MAGEB17, USP11, DMRTB1, ZNF800, BCL10, OR4X1, KIF26B, MYLK3, ZC2HC1C, KDR, ZNF862, ILDR2, STRA6, PREX2, SBDS, KDM4B, DOCK1, GPATCH8, LMOD2, ATP8B1, PPP2R2B, MYBPC1, OGFOD3, CD300LD, PKNOX1, EIF4EBP1, GSTA4, GRM1, OR11H6, PNPLA4, AGBL1, TEX14, MEAK7, HCK, SH2D4A, OR4F15, SLC5A9, FAABTP, KRT82, EPM2A, CX3CR1, NID2, ZNF530, CD200, MRPL1, ATP6V0E1, CLDN14, KRT8, NHERF2, RNPS1, CMPK1, TRIM6, OR52B6, ZFTA, BCO2, PGAM2, ATP8A1, SYCP3, DENND2B, RPGRIP1L, S100A4, TTC39B, TENM2, DOCK3, EFCAB13, TXLNB, ERCC1, VAC14, PACRGL, KLHL33, GPR62, SLC51B, ACP1, PPIL2, ABCC12, GPRC5C, TMEM252, DDX46, SUPV3L1, RUBCNL, CCDC93, CCDC198, ULK1, TAF5, ATP5F1C, TNNT1, ADCY7, TTC16, GRN, HS3ST1, SPECC1L, CCM2L, RHOJ, DLG2, ABCB10, DCHS1, ELP4, PRDX1, RBBP5, RNASE9, TTLL7, PLCB4, FLT1, ITIH5, SLC5A1, PRKRA, LHX8, CHRNA7, IFT140, ITPK1, CALN1, SSX2IP, CLUH, FAM221A, SLC13A3, PTPRH, TMEM128, LAMTOR1, TBCB, MAPK8IP3, ZRANB3, LDB2, OPCML, REPS2, RUNDC3A, CYP2C19, ZNF81, IL38, LRRC51, RBBP8, IDNK, CDH2, DYNC2LI1, SMC1A, PIK3C2G, TMTC1, PANK2, ULK2, VDAC1, SRA1, TADA1, KCNMB4, TMEM253, ARHGAP15, APEX1, CRYGD, UHRF1, GABRA5, SLC9B2, SEPTIN8, CHRNB2, EYA2, ZNF175, BICDL2, RNF169, GTF2IRD1, FBXL13, ZNF33A, WNT9B, LEMD1, PCDHGA1, CEP112, FRMD3, LHPP, WBP2NL, EFTUD2, LCORL, STRADB, PPP4R2, NDUFB10, TRIM69, RTN3, HSD17B6, ANXA8, CELF2, RAP1B, PARVA, FSTL5, PDCL2, SHC3, ZRANB1, SYNJ1, MAP4K3, HCN3, SLC10A2, BBS1, FLT3, TMEM213, NEK1, SLC3A2, SCARB1, TAF5L, GREB1, SLC2A12, SHANK2, OR11G2, GPM6A, WARS2, PRKACB, LPCAT2, GUF1, C9, EPC1, PPP4R4, GJC1, EIF1, TEP1, SSH1, MRPL42, INCENP, ELP3, MMP2, FBN1, SORD, ERC2, ANKRD34B, ENOPH1, WWC1, MEP1B, TGFA, ITGA2B, ALDH6A1, TNKS, TMEM42, SYTL2, RPL29, OR10G9, ANO4, CDC6, RBM45, PGAP1, HARS1, P2RY2, FREM2, SCG5, BOLL, PAX1, ASTN1, PIP4P1, FBXO31, KIAA0825, MMP16, NAF1, RESF1, PNPLA8, SNURF, SOX1, AGR2, ERBB4, DOK6, PDE2A, MAST4, ATP8B4, CHIC2, EMP3, TMEM106C, YAP1, TACC3, MAGEB5, SLC22A10, ABCC10, WDR62, VASH2, SH2B3, THAP3, UMAD1, A4GALT, ERBB3, KLF5, GRM4, DNAAF1, RRM2, CDH4, CHMP4B, PCDHGA4, LTBP2, IL13, ATP8A2, IL1RAP, WBP4, PFKFB2, UBE3B, NOL4, STYXL2, GCC1, CACNA1C, VPS13C, GAREM1, CHD1L, BICD2, SYPL1, MEX3B, RRM1, GSS, EXPH5, BCL3, OR5A1, ADPRHL1, PAX6, MLIP, DLK2, IFT20, ITPR2, PARP6, CDH12, RPS25, BAIAP3, S100A16, FARP1, NARS1, RAB26, GLRA3, PCGF6, C3, ORC6, KIF18B, NUP37, OSBPL9, TJP3, TRAF1, PLCL1, ACYP1, FAM3D, SLC43A3, SLC28A2, C1orf87, SFI1, ABRAXAS2, UBR1, NXPE2, MACROD1, POLD3, NME7, EML1, OR52P1, KLHL35, KRT23, KMO, SEPTIN4, CABS1, CKM, SAMD4A, DORIP1, NLRP3, ARID3A, PCSK1, IFT57, XKR4, DBX1, SRGAP2, RXRG, PRUNE2, LIPI, RGS12, MOCS2, SLC38A8, SLC25A13, CCNI2, KLHL28, LMX1A, ZFX, CBS, OR2AT4, ZC3H12C, IRF8, ITGB3, MITF, ALDH9A1, SRPK1, SPATA24, FANCE, STX7, TSC2, NDST3, GJD3, GSDME, CHRDL2, SCRN1, CNOT1, C10orf90, RAB18, LGMN, EDEM2, FITM2, SHISAL1, HMGCR, SAMD4B, GIMAP1, TMEM132D, ENDOD1, LSM14B, DCDC1, WDR89, CCNE1, SOCS3, LRRC4C, RBIS, SPRYD3, PRMT3, DNAJA1, NLN, SYTL5, CYP11A1, ACCSL, AVPR1B, NETO2, OR2AG1, ZNF45, HAVCR1, MSANTD3, CCDC89, PPP1R17, ZNF827, RGS3, CPXM2, ACOT7, ASCL4, WDR93, YAF2, NMD3, RHEX, MEN1, CLPB, COG1, SVOP, TSHZ1, PSAT1, F7, DOK5, PARS2, GUCY1A2, ACER3, ZNF286A, SF3A3, SYDE2, FLVCR1, PLET1, CD1D, CLCA2, THOP1, NEK2, DLGAP1, STK38L, CPEB2, RASL12, CYTL1, ZNF554, SLC7A3, MFAP3, DHFR, ADGRG4, ELAVL1, DAB1, GPC6, FAM110C, STRN, ATXN10, PENK, TACR1, SLC5A8, CNTNAP2, STK33, NALCN, SEBOX, POU2F2, MRAP2, INTS13, LAMB4, ATG16L1, MEF2A, PRDM15, VRTN, PTPRM, ACTR3, COL17A1, MARCHF1, B4GALT6, SUPT5H, PCDHGA3, NEB, LPCAT3, ZNF583, CAP2, GLP2R, SLC35F4, CLNK, PCTP, AMOTL1, CCDC102B, VTI1A, JPH2, ELF1, PKP4, PDZRN3, RPS10, DNAAF3, CR2, ASH2L, CAPN5, PLAGL2, MTMR9, SLC9A9, MAGEB4, GPR83, POU2AF1, CRH, CDIN1, NUP98, TOX, TMEM185B, EIF4B, TANC2, UFM1, NBEAL1, PRSS33, TRIP11, LRPPRC, CDH13, ANK1, PDCD11, ID4, ELL3, GOLGA5, ENTREP2, CENPK, GFER, BICD1, DIAPH2, WDR73, SERGEF, ZFPM2, DNAH11, JAK3, UBAP1, OR4A15, C1QL1, ADORA1, TJAP1, NEK4, FCHO1, XCL1, AMBN, NKD1, SERPINA6, ERBIN, FOXF1, OR1E2, PLEKHG2, RNF32, RNF24, FFAR4, GPHA2, OR2D3, GNB5, ENOX1, GDF6, TEX13A, TMPRSS6, NDUFB5, TXNL4B, PBRM1, ARG1, MLLT10, FKTN, OLIG3, ANTXRL, APOBEC3G, PCDH15, PKD1, SLC17A9, TMEM132B, LIPE, OSGEP, ZNF12, ST3GAL3, UNC13A, E4F1, KIRREL2, ABCC4, DIS3, TIMM44, LYAR, NLRP11, GRXCR2, SLC12A8, FBXO32, S100A3, ZFP14, ANAPC1, SLC26A4, DNAAF9, NPAS3, LAMP1, NWD2, STC1, TM7SF3, DHX38, MFSD2B, DPM2, SHF, H1-4, ADCYAP1R1, CHPT1, LARGE1, FGFR2, PATJ, FKBP15, RBM11, SSBP2, ARHGEF12, HELB, SMN1, CNMD, YWHAE, KIF2A, RSPH14, CA12, ATP6V1H, OTUD4, PHF13, PRDM5, SLC12A2, TRIB2, BCR, GBP1, NME3, EIF4E, YJU2B, FAM133A, TMEM132C, NDST2, ZNF79, COX7A1, KIF3A, DNAJC21, SMYD3, ZNF783, VPS8, AEN, TRIM58, ADCY10, DNHD1, DBNL, EMC2, RAB36, GPR12, ZNF200, FAM227B, HRH1, CHID1, IGBP1, ROCK2, NEUROD6, TRIML1, FBXL18, RPS6KC1, ADAM29, ESYT1, RPL5, ANKRD55, TARS3, UQCC1, TNC, PPM1J, ANKRD26, RNF185, DGKI, SART3, MTSS1, DOCK8, CAPN7, FBXO15, TAF3, S100A13, TRHR, PTPRZ1, F13B, MMP25, ZNF527, N4BP1, CRYBG1, KCNQ5, AFAP1L2, MAP3K4, PHF11, HCST, GALK2, UBXN2A, ITGB2, OR4S1, ANPEP, SLCO2B1, HECTD2, DIS3L, TRPC6, ZNF106, C1D, HEATR3, TTC38, ARV1, PPP2R5B, MTNAP1, GALNT18, ATAD2B, ADAMTS17, PAM, HABP2, NDUFA12, SLC4A1, ADAM2, NR4A2, PARPBP, SETMAR, HS2ST1, SLIT3, C2CD3, ATXN7L1, FRA10AC1, MAP1LC3A, PSMA7, PLAG1, COL22A1, RPS3, ERCC5, PYGM, SEMA3E, GHRHR, RASGRP3, FOXN3, WDCP, MYO18A, CNTNAP5, NMT1, ELOB, DENND6A, ADAM28, TACC1, TRPM3, AKR1A1, POGLUT3, KCNH5, SLC5A5, GUCY1A1, KRT20, USH2A, FAM194C, CAPNS1, FZD2, ZNF639, MGLL, UCP3, PTPRK, SLC60A1, CDKL3, PHF10, CREM, ZNF582, SPPL2A, MARK4, ASCL3, SLC16A1, C5, TSPAN3, HCRTR2, ABCA4, C1S, AKIP1, SYT10, MAST2, IQCF5, TET3, HP, KLHDC8A, HOATZ, CCNG1, GPR20, POLR1G, E2F5, KCNH1, ERCC2, MTUS2, MSRB1, FSD1L, SPIDR, GCFC2, KLK15, PHLDB2, RTN4IP1, PLIN1, CNTLN, MFF, PTGDR2, GXYLT1, EIF4E3, MAP1S, PHF20, MINDY4, SLC22A13, ART5, AKAP7, PLCL2, TTC23L, PCDHGB2, DMRT1, ZNF551, SYNGR4, SLC15A4, BRICD5, GOLIM4, OR1F1, CYP20A1, ATP6V0D2, GTSE1, RSPH6A, NKX2-1, SPATA7, KRT75, TMEM229A, ARHGAP23, KLK4, MMP17, PCK1, BPTF, NTMT1, MCC, VIPR2, ZDHHC21, ADGRV1, DAB2IP, CDK17, ATG2B, CEP290, KAZN, DRAP1, PEX11A, PDLIM5, TNFSF11, YEATS4, ANO3, C9orf50, SEC23A, HAPLN1, NFASC, CFH, DMD, FREM1, ANKRD12, LRRK2, SOAT2, ADCY8, RELL1, NTRK2, DCLRE1A, TAC1, SMAP1, EID3, TIAL1, ABCA10, TXNRD1, DACH1, NOP56, GIMAP5, NOC3L, TNFSF8, KIF13A, DCAKD, CD40, PON1, ARMH4, GRID2, LRIG2, BOD1L1, IDE, ZNF775, GRM7, CNFN, SLC6A2, CEP152, IZUMO3, NEUROG3, NOL9, IPO11, TMEM43, L3MBTL3, LRRIQ3, OR6S1, TMEM143, CCDC86, VMA12, FAM227A, RCBTB1, HES2, RUNDC3B, CD177, GLUL, NT5C2, UBAP2, PPWD1, MLST8, ZNF532, CFAP300
Column: 12864_2025_11541_MOESM1_ESM.xlsx-Supplementary_Table_S15-Unnamed_4

Genes (1749): RHEX, ADCY7, HEPACAM2, SVIL, PTPRK, ERAP2, RNLS, LRRC32, ENGASE, PAQR6, ITPKB, MOCS1, HRH2, ADAMTS17, CDHR1, MYC, DEPDC5, ENTREP1, PPP4R4, PLIN3, DNAH17, TEAD3, TYR, EFCAB7, PRELP, AGK, DENND2B, LEMD1, ASCL1, TAF3, CCRL2, NBEAL1, HNRNPH3, CD34, KRTAP26-1, ARL5A, CACNG3, PPP1R9A, MRC2, ABRA, POLR3G, TMEM231, KIRREL3, GLI2, KIAA0825, RP1, SORCS3, GBA1, CDK14, ITLN1, OVCH2, MYO7A, HCRTR2, GALNT6, DDAH1, ZNF608, MAPK6, KRT20, CDK19, XYLB, KCNK16, GPM6A, CLDN8, MPPED2, SYPL1, CCDC197, COG1, C11orf16, FYCO1, MMAB, GPRIN1, MCC, SDK1, TSHZ2, PLCE1, SACK1D, HSPB8, OR2AT4, JAG1, SMC1B, UMAD1, IL36R, NLRP1, LTO1, PLEKHA2, LIMA1, ANO3, KLHL38, AKIP1, NEUROD1, GAN, ZNF175, SLC4A3, POGK, RIN3, NOXO1, SMN1, ARHGAP15, SERPINA6, DSG3, ZNF786, RFX2, SUGP2, CRISPLD2, OR2AG1, PID1, LPCAT2, NIBAN1, TMEM132C, PLEKHA5, ROR2, PABIR1, RBFOX1, SUSD4, ADGRV1, SLC22A14, LYSMD3, EPHA6, EML1, FAM219A, GOT1L1, NUDT19, WWC1, ZCCHC9, STN1, TAFA4, CACNA2D3, RASSF3, FAT1, OBSCN, AIRIM, LYN, COL14A1, ZNF235, TRIM34, TAP1, GFER, KCNN1, BFAR, SLC22A13, APOC2, USP45, EREG, SCP2D1, SCAF8, NDRG1, ARHGEF11, DCUN1D4, KCNT2, SLC2A9, FGD5, NEK7, ADGRD1, PAK1IP1, OR2D2, CXXC1, COG6, MATN2, TEAD1, HIPK2, FBXL17, SLC44A5, SNX27, CAP2, NDST2, LRGUK, RUFY3, PSMG3, C10orf90, APOE, METTL25, KDM1B, POLR2C, DDA1, OR10A4, PFDN4, CLMN, BEST4, PRSS23, DSG2, FBXO32, RGS9BP, SLC27A2, TIMCC, C1QL1, P2RY2, FDX1, BTBD9, STC1, THAP5, DARS1, NXF3, SLC6A15, ZNF516, P2RX1, SYNGR2, CWC22, OSBPL10, NRK, ITGA3, ELOVL5, DYRK1A, MTX1, KLRF2, ITFG1, SEC31A, MCU, RNASE1, TMEM74, CDS1, TKT, RUNDC3B, NOX5, TMEM40, PARP16, PLCL1, KIAA1217, DNAI1, IGF1R, PPP3CA, HECW2, DNASE1L3, NCAM1, CEP97, KIF2C, RGS12, STYXL2, PAMR1, PDCD6IP, CTNNA2, EPHA3, INVS, ATG7, TMEM244, ASAH2, TPTE2, GHRH, MRC1, ATP13A5, PHF11, SV2B, ST3GAL3, FATE1, TBC1D21, WDR87, USP53, GFPT2, CLDN14, SELP, FAM3D, ARSB, NEMP2, DNAJA1, ANKH, KCNMB4, ARRDC2, GRM8, CHRNA7, ATP8A2, TACSTD2, KCNQ3, ELFN1, NPSR1, ARHGAP18, JAKMIP2, RGR, DCAF1, P2RY6, RSPO4, ECM2, TJP2, MRPL42, DSE, IL13, GUCY1B1, ZNF529, SULF2, KLHL15, TACR3, LRRC31, CRMP1, RMDN2, LRRC52, MOGAT3, DIAPH2, ATP2B4, CHD7, SEL1L3, TRAK1, SFT2D2, SPATA17, RHOJ, SIGLEC6, ASIC1, TADA1, SNX31, TGM3, BCCIP, BTN3A3, LONRF2, TMEM158, PLXNB1, RGS10, MTPAP, ALDH9A1, ELAPOR1, HMGCR, DNAH12, ANAPC1, WNT9A, PRSS33, CPLANE1, RWDD3, DOCK2, IGDCC3, L3MBTL3, TNFAIP8, SNCAIP, LYAR, ALK, DZIP1L, MARCHF10, PRR5L, DENND3, TMEM252, DNHD1, CATSPERE, ZNF639, RIMBP2, IGFALS, AGBL1, PDGFD, GDPD4, MITF, LRRC2, TDG, AAGAB, MPZL1, ZNF41, XKR4, CLEC19A, SCARA5, NMT1, SPINK4, PJVK, SMG5, CIMAP1C, PLXNA2, SLC26A11, SLC52A3, TMEM150C, FRMD5, NALCN, SPSB3, APBB1IP, DFFA, CLEC1A, MIPEP, RALYL, PPM1H, CLEC2B, ARMH4, NHLRC1, PDS5A, KIRREL1, ENSA, YTHDF3, SYNGR3, EEF1A1, SND1, ABCA9, TNIK, ADGB, KCNN3, CFAP52, IGSF9B, MMP16, ZSCAN20, CDCA8, HTRA4, SMARCA2, DHRSX, NYNRIN, CABS1, CRB1, MYZAP, BTN1A1, C1orf21, SESTD1, PRDX6, RPL34, CDH13, MERTK, CORIN, MVB12B, WDR7, TMEM43, EME2, MYO18B, MYLK, NOS1AP, DHX32, TUB, FAHD1, SYK, HNRNPA1, MCUB, ARAP2, FANCC, NR2F6, ANKRD50, SPATA13, DNAH7, FXYD5, TXNRD3, GRIK3, RNF168, MYL9, AIG1, MEIS1, UPF1, CAPS2, SPATA45, ANO8, GABRB3, FARP1, SPRED2, PGD, EMB, SOX9, LRP1B, COX8C, ARHGAP24, HMCN2, SPOCK1, PHF13, CDC27, CDH7, VILL, PNPLA4, PARD3, CUX2, RNF113A, FAAP24, FBXO30, GRID2, ADCY8, KCNG1, BAHCC1, FRMD4B, TNS3, DERA, AKAP9, ATP2A3, CHEK2, SSH1, CASD1, ARFIP2, DNAH11, RPL21, TMEM229A, MYO9B, LY86, NIM1K, TBC1D31, WFDC1, ANKRD31, CHCHD4, ASB6, HERC3, AHNAK2, ZNF514, REEP5, CBY2, ITGA4, URB1, FBN1, ADGRL3, LIN54, CORO1C, PAWR, INPP5D, CCDC88B, ID4, DRD5, SLC6A1, PENK, SLC2A11, TTC28, PPFIBP2, THAP3, TPK1, LIPI, ZNF524, PCDH7, SUGT1, SHROOM3, AQP1, AGR2, RTP3, DYSF, KCNH5, PDZRN3, WDR1, CARD19, NEK4, ATP6V1G1, IL4, SLC9A9, CLCN5, MTUS2, ATP9A, PAH, SMAD2, NFAM1, SLC16A12, PDE4B, DGKI, UGT2A3, CDCP1, PRCC, F13A1, RPUSD3, NTF3, ABCC4, DMRT1, SLC6A14, GPR83, ADAT1, BCAM, RUNDC3A, OVOL1, KCNE3, RNF213, IRF8, FRAS1, ICA1L, ALOX5AP, STK33, METRNL, ADAM22, ACTR3, AK8, RPS4X, EPS15L1, MTRF1, GUCY1A1, IL5RA, DAPK1, SLC4A1, SYT14, OSBPL3, GRM3, SHISAL1, GRIA2, PROSER1, TDRD10, ARRB1, OPTN, CNGA2, TRIML1, ANKS1B, PHB2, HGF, ANO6, SLC30A10, NAF1, HCN1, ADCYAP1R1, SETMAR, TMC1, TRAM2, ANKEF1, OTULIN, ATP6V0D2, PAQR9, NTAQ1, COL3A1, LRRK2, HMGN4, BCAS1, TRAPPC9, NUBPL, RPL3L, VAV3, UNC5D, CCDC174, CD55, SOAT2, ANGPTL4, MYH7, SFMBT2, RPS27A, ZNF521, NPW, RHBDD1, NTMT1, USHBP1, RNF32, PDCL2, NAALADL2, LEF1, PSD3, OR11G2, PALB2, DCAKD, MTURN, KLF5, ZNF532, BRICD5, CD5, OR4K5, RNF220, SPTLC1, OTOG, TOX3, PDE4D, NNT, CCDC59, ETAA1, LRRTM3, TIMM10B, MLYCD, GNA14, TLR5, ZNF322, HTATIP2, SETD5, IRX2, DLG2, RBMS3, CHN2, CD6, EFHC1, RELT, LSM14A, DUT, XYLT1, XBP1, CAB39L, CFAP20DC, WIPF3, BCL11B, LRRC75A, SLC9B2, NAV3, PLS1, KCNJ1, PAK4, TMOD3, PRKCB, PTPN5, KCNH1, DSCAML1, B3GALNT1, TMEM163, TWF2, LBP, NYAP2, TNFRSF21, GADL1, DCTN5, IQCH, SLC25A13, DOCK1, RUBCNL, RANBP3, OR1E2, SUSD1, HEBP2, TTC12, RASGEF1C, ITPR2, FAM194C, CNTN6, METTL15, PNOC, INSL3, UTRN, CPEB2, GATA3, RELL1, RNF166, MSR1, MAML2, TYRP1, OXSM, P4HA3, GRIN2D, RNF14, CNTNAP4, USP11, PSCA, CR2, STAB2, MEIS2, NTHL1, NCOA5, WNT9B, LRCH1, CNTNAP5, EFNB2, SLIT3, PRKCH, TPMT, LRRK1, TMEM268, PDGFB, TK1, BLTP3A, TENM2, UBQLN3, TMEM165, COL5A2, TNNC2, LTF, CFAP221, MOCS2, CTU2, TBC1D15, HSD17B4, LAMA2, BTBD3, TM2D2, RPL6, TRAPPC3L, PDSS2, INTS14, CAVIN2, ADAMTS18, TFCP2L1, CCER2, ART1, TIPIN, E4F1, SLC10A2, SIM1, MYH11, PANX1, ASNS, MAGEB10, VIP, DGKK, SHPRH, PDIA4, TCF7L2, GSTA4, KLRD1, TGFBR3, AXDND1, TRIM5, HS3ST6, LMF1, RINL, POU2F1, WWOX, ANKRD44, ARMH1, SLC6A2, ACVR1C, SLC5A12, RYR3, DNAJC12, ATP13A4, GYPC, TACC1, ENPP3, ADCY5, CHRNB2, RFWD3, ACP7, PLSCR4, DPP9, FAM209A, NLRP5, ELP3, ADAM18, TNC, KIF18B, SLPI, MBNL1, RXRG, C16orf82, SPEF2, NAIP, MRO, CEP170, ANGPT1, AFAP1L2, TLR10, OCM, NFX1, CNTN3, RCSD1, GRAP, HAND1, AQP7, PRKG2, DROSHA, UCP2, MEDAG, TNFSF13B, N4BP1, ITIH5, SMYD3, ELOB, EYA2, CSPG4, ART5, FRYL, PRRX2, FLNB, NXPE3, TENM4, DCC, SRPK1, CABLES1, LIMCH1, NGDN, SLC15A5, FSTL4, LZTFL1, COL26A1, SESN3, VWA3B, ITGA2, CMAS, NETO2, ADAM28, MIF, CD101, NEUROD6, POU2AF3, TPH2, GFAP, SPIDR, VPS37C, SPCS3, RAB18, THSD1, GOLGA3, SMG1, MYO16, DST, BEX3, TRPV6, TSHR, EGFL6, ARHGAP26, GSS, RABGAP1L, SHTN1, ANGPT2, UBE4B, SYT6, GNG2, ADAM30, SEPTIN6, LHFPL4, MEOX2, KCNG3, ABRACL, DAB1, LUZP2, NR4A2, PRICKLE2, CLNK, MVK, CSMD1, CALHM4, PLVAP, DDX18, TMEM177, RASSF10, ANKRD55, MFSD6, CYP24A1, QRSL1, RAB33B, KIF6, MYO1B, CAV3, OPA1, TTC39B, TCP11L1, CAST, ATP7B, MTARC1, CCDC68, KCNU1, ERCC5, BCR, ZNF705A, BRINP3, NHLRC3, TOB1, FGFR1OP2, PIP4P2, ANO4, KREMEN1, ALAS1, ANXA2, PREPL, GTF2IRD1, CATSPERB, RECK, CLEC12B, SPIN1, CORO2B, VGLL4, DCDC1, UBIAD1, MFHAS1, FREM2, FAM107A, EPRS1, SYBU, MTMR9, SGSM1, GABRA5, DAB2IP, LALBA, HAGH, MAP4K3, KIAA1549L, LIPE, CNTN4, NSMCE4A, BABAM1, BMP5, PARD6B, PDLIM5, FLT1, ST8SIA6, SKOR1, MYO1H, FCHSD2, PLOD1, OPRK1, FER, DOCK4, TNFRSF19, LPAR3, CYB5R3, TMEFF1, PHGDH, LRIG3, PPP6R1, AP1B1, SCEL, ANXA13, DENND2A, ATG16L1, SKAP2, TMEM128, NAV2, SLC38A7, LSM8, CPAMD8, GPT2, MRPS5, ITGB6, ZYG11B, MAP7, SRGAP2, SLC4A8, SLC28A3, CCN6, SLC28A2, HHAT, ARLN, ITGAV, HABP2, SRGAP1, MARCHF1, EMP2, NDUFA7, ABTB3, PPP1R16B, HRK, CCND3, CRYBG1, VIPR2, KDM4B, PDE11A, MGAT5, POFUT2, FAM174B, SIGLEC8, TMEM132B, FOXN3, PGM1, INHBB, CARD14, IL12RB1, STX8, SUCLG1, NHERF2, LGR4, HSPH1, MYLIP, SAAL1, PCDH11X, KRT23, MYBPC1, PPA2, YIPF1, MYH15, CEP162, ADAM7, ABCA13, ACSBG1, SNX19, ARG1, TTN, SLC2A12, TM6SF2, BAG1, DAAM2, OR10A5, POC1B, TBCD, TMA16, PRKRA, SNX21, FAM184B, INTS4, IL16, GALNT18, SYTL5, MEX3B, CAMKMT, SETD7, COL24A1, SERGEF, SH3BP4, TFB2M, TMEM233, CPPED1, OTOP3, AKAP13, ZNF827, GABPB1, WFDC10A, MBOAT1, LMCD1, KRT8, DMD, ACOT12, MAP3K19, AGL, GRIN3A, ADCY9, FXYD1, SHISA2, ARID5B, NRAP, SH2D4A, NEXN, DOK5, KRTAP15-1, ERBB4, RIOK1, LCORL, NEK2, ECI1, DRC11, SHE, IFI44L, PRKACB, RAB3C, SGIP1, GRM1, TLE1, DISC1, ARHGEF17, GTPBP3, PCNX2, APBA1, TACR1, ZBTB16, MAP2K4, CHST11, IFI44, TRIO, COMMD6, COL23A1, TIAL1, PCOLCE2, MEGF6, ARHGEF28, DDHD1, TBC1D8B, PRKCI, ABCG2, RPGRIP1, PGPEP1, RPL7, SNRK, ABCA3, TNS4, CCDC180, FSD1L, RBM19, ETS1, ZDHHC3, NDUFA5, COL25A1, MTUS1, BLTP3B, WSCD2, QTGAL, MAX, MYH7B, SSBP2, MEF2C, AKAP7, TTF2, IGFBP4, NPAS3, SH3RF2, CACNA1A, DMRTB1, PHLPP1, SIAH3, ANKS1A, KCNJ6, OR2D3, KCTD1, SLC7A3, CEP89, TTLL7, FAABTP, GARRE1, PPARA, PIGK, OR7D2, PRKG1, VCAN, DNAJB13, SLC12A2, FMN1, LGMN, LEMD2, TICAM1, GSTM1, ARL6IP1, TBCK, ANXA5, GOT2, EXOC4, NEO1, MYOD1, TPH1, SMYD2, CHRM3, TCF21, TTLL5, NPHP3, NFATC4, CTRB1, RGS20, PRELID1, STK10, RAB21, APOC4, LIPT2, BAG3, SALL2, BARHL2, KIAA0319, OVGP1, PEAR1, FABP2, RUMY1, PITHD1, CERKL, BIN2, ABCA6, RNFT2, CCSER1, ZRANB3, MDGA1, SNAI3, ZIC4, TSEN2, SCIN, EPM2A, UBE3A, B4GALT1, TMEM132D, THAP9, MTX3, NTRK3, RTN4IP1, EMSY, RNF180, ITGA11, IL1RN, ZFP42, CALHM6, IGSF10, FBLN7, SLC46A3, NLGN4X, MRAS, KIAA2012, MRPS18A, KIF16B, GPC6, MGME1, LHX8, OXR1, USP35, CLDN17, DIS3L, COL22A1, ZDHHC21, SLC7A5, PARN, LRRC25, SPATA4, PIK3AP1, KIF13A, POC5, C9orf50, PTGFRN, ABT1, NPBWR1, ASNSD1, ZNF215, TAC1, GSTT1, MAP3K8, GALNT9, COPS8, MTERF1, CLDN10, GRM7, TECRL, SORL1, UBTD2, CELA1, RASGRP3, LHFPL3, KCND3, ITIH2, KANK3, CAPN8, BCAS4, STAMBPL1, PDGFC, HTR2A, ANKRD27, STAM2, PALM2AKAP2, SEC62, DISP1, PIGR, BOD1L1, WDR89, KCNQ5, ENOX1, EPB41L2, RECQL, WBP4, ZBTB49, CLK4, FYB2, ADAM12, MRAP2, ANKLE2, PSD4, PLPP3, AASS, ARRDC3, CTTNBP2, LAMA1, MACROD2, KCTD6, SPMIP6, ANK1, CHD8, BIRC3, RHPN2, RBPMS, FGF19, RYK, RPS25, C2orf80, IRAK3, CLBA1, RAB28, ABCA1, NT5DC1, MORN5, CYYR1, PLEKHG7, ITGBL1, LRP2, CHST10, MAN2A1, RNF44, XRRA1, CYP27C1, U2SURP, TSC2, AMPD3, FAXC, PBLD, TTLL9, VPS45, NSF, PLCG2, POLR3E, FN1, BICC1, TTLL8, SNAP47, SNX20, NME8, ADGRF4, LARGE1, GHRHR, NR5A2, CLEC12A, CDK6, FBXO6, IMPA1, PTPRH, IRAG1, TSKU, KSR1, BEX2, PGCKA1, SPTLC3, CELF2, HLA-DOB, ZSWIM8, ASB2, SIDT1, TBC1D30, CPQ, DOK4, SYN3, SEC23IP, TPP2, EEIG2, IYD, CDKAL1, EMID1, DDX10, TCEA1, NDUFAB1, EDIL3, LAPTM4B, RGS3, RAB11FIP3, CWC27, B3GLCT, PTPN14, TNNI3K, MYO3B, SLC39A12, CHRAC1, LNPEP, BTAF1, PPP1R17, PLXDC2, OVOL2, ZNF398, ENTREP3, GDF15, NOX4, VSTM5, PTPRS, DGKG, KITLG, HID1, ADCY10, LEO1, MRPL58, ETV6, SORCS1, NKD1, TMCC1, SLC30A1, TEX10, CHRNA3, ASB5, LIPC, TRPC1, PER2, PDE1C, DMTF1, CYB5R4, BRWD3, HACD3, SYNE1, NFASC, ICE2, FAM91A1, ABHD8, TGFB3, MARCHF4, XRCC4, ATP8A1, LGR5, PRDM5, SPDEF, SGCD, TNKS, ATP2C2, TNFRSF13B, GNPTAB, SLC16A10, CCNG1, RNF145, MSRB1, PIP5K1B, SGK1, TMEM232, NDFIP2, HSDL2, CCDC88C, DNTTIP1, HEPHL1, CDH8, SPRYD7, CCR9, KRTAP13-1, KAZN, HMGCLL1, DYM, PKHD1, KRTAP27-1, SLC13A5, SCN9A, SF3B1, MED21, SLC1A4, OAS1, NALF1, EPHA10, CAPN2, TRPM6, NLRP13, TLR9, MSH3, NAPEPLD, GOLIM4, MYO5A, PCSK5, AUTS2, CEP152, OSBPL1A, CHPT1, NELL1, GATA4, LMO7, ZNF382, KCTD2, NLRP12, TOX4, RPL5, SAMD4A, PPP1R13B, MECOM, CCNC, FBXO2, JDP2, NSL1, CAMK4, DPYD, PALMD, RTRAF, CLK3, BOLA3, TNRC6A, LAMA3, KCTD10, CRADD, B4GALT6, PAAF1, PIBF1, GXYLT2, SLC43A3, TCIM, SGTB, TSPAN13, KBTBD6, CCDC83, TBC1D22A, KCNMB2, DPYSL2, THBS3, RHOBTB3, IL6R, SIK3, NEB, SRI, TMEM178B, PLCB1, FGD6, DHX35, DMRT2, CPSF2, TEX13A, TANC2, FICD, JAK3, STMND1, PPME1, TRAK2, SLC24A4, SLC25A39, SGSH, SNX29, POU2AF1, LRIT2, ADAR, NGLY1, SYNE2, ITPK1, GRSF1, EDN1, ARHGAP30, MGST3, DNAJC11, DNAAF11, MTMR2, PIGU, FAM181A, SCG3, CHST13, MYF5, KLHL21, TTR, PTPRT, PACSIN1, MAP2K6, EVC, SLC39A11, TLE3, MAST4, ACOX2, RAN, ONECUT2, SCD5, GRXCR2, ZNF350, CTNND2, FAT3, CLEC2A, RAB36, CLOCK, OR1L6, PTPRQ, RAPGEF2, KLF12, GRN, SNX16, PTPRD, MLIP, TATDN2, PSMB8, TAF11, CTNNBL1, FEM1A, DAPL1, KCNC2, OSTC, SLCO3A1, UBR7, PLCB4, POGLUT2, MKLN1, GLIS3, SCN8A, PGK2, SLC12A5, ZW10, KIF13B, MYF6, PDE8B, TP53BP2, AFF3, CLEC14A, AVPR1B, PGR, ZNF777, MAP1LC3A, COL8A1, MTSS1, SPTB, ISX, RB1CC1, ZDBF2, MAPT, SEMA3E, ADGRB2, ANKRD26, SERPINH1, MTOR, SARS2, FHIP2A, TATDN3, CC2D2A, CMIP, RNF216, SHF, CTAGE6, EEF2K, SCAMP3, SCRN1, ABCC11, ERCC3, LVRN, CCK, C1QTNF7, PSTPIP1, BEND7, NELL2, KCNK2, MYO5C, MFSD1, TRIB2, ERBIN, SETDB2, CACNB4, GPR12, MBLAC2, PACS1, ANKLE1, PAM, HHIPL2, ZHX2, BGLAP, VWA2, ITPRID2, SGCE, UNC13A, JPH2, DAW1, ARHGAP42, HMMR, SH3GL2, MGLL, RUSC2, ILDR2, MCOLN3, ZNF317, RXFP2, DERL1, CLEC9A, LRRC1, SENP7, HOATZ, ARSJ, FA2H, BCAR1, SYT1, DACH1, DSG1, OXTR, PLCH1, SOX6, DCP1A, MRE11, NTNG1, PTPRM, HMGCS2, LIX1, ZNF423, MED23, LMO1, WFDC11, SNX7, GUCY1A2, MAPK9, ITGA8, LTBP1, SH2D1B, SLC30A5, RPN2, DGKB, RSU1, DZIP1, CCDC185, MMP27, RCBTB1, LARP6, SLCO2B1, LHFPL6, LMX1A, DHFR, ATP5PD, PCMTD2, FHOD3, CASP6, CLPTM1, CD247, RBBP5, USP43, RAB2B, CUL2, FTH1, TTC23L, USH2A, GRIP2, ZC3H7A, NDNF, MED12L, PIEZO1, IFIT5, NWD2, PPP2R5C, SPATA9, FN3K, CDHR2, NUP133, CYB561, SALL4, F11R, FKBP7, ID2, P2RX7, RAI14, OGA, UBE2C, TM7SF3, RUNX1T1, NPAS2, PMF1, NTRK2, SERPINA10, CDR2L, CNMD, PARVB, CRYBG3, PGP, IQCJ-SCHIP1, NUBP2, XCR1, GCNT2, CFL1, CNTNAP2, PREX2, XAF1
Column: 12864_2025_11541_MOESM1_ESM.xlsx-Supplementary_Table_S16-Unnamed_4

Paper: PMC11987376 (part 5 of 8)
